Paper: PMC8411524
Source: Rummagene, which extracts columns of genes from supplementary tables. Genes are given as human symbols even where the study used another organism, and not in the table's order.

Column: 13073_2021_955_MOESM1_ESM.xlsx-TableS5-Table_S5_Nonsynonymous_mutations_with_high_relative_allelic_expression_level_ΔMAF_RNAadjusted_DNA_0_25
Caption: Atlas (TCGA [9]) were used for independent validation analyses, and the validation series included 24**1**  Additional file 1: Table S1. Clinicopathological characteristics and expressed tumor mutational burden in primary colon cancers from TCGA. Table S2. Summarization of the different mutation categories detected by whole-exome sequencing of 126 samples from 121 microsatellite stable CRCs (in-house series). Table S3. Filtering of mutations for allele-specific expression analysis based on RNA sequencing coverage. Table S4. Mutation expression frequency. Table S5. Non-synonymous mutations with high relative allelic expression level (ΔMAF RNAadjusted|DNA > 0.25). Table S6. Overview of CRC cell lines (n = 29). Table S7. Overview of PDOs from resected microsatellite stable CRC liver metastases analyzed by RNA sequencing and drug sensitivity testing
Genes (108): ABCB7, ACO1, ACOT4, ACVR1B, AGAP4, AMOT, ANKEF1, APC, AQR, ATAD3B, AXIN2, BAIAP2L2, CCDC183, CDKN2A, CHAC2, CLCN2, CPSF3, CPT2, CSK, DUOX2, DYNC2I1, EPHA7, FAT1, FBXL17, FHDC1, FLRT3, GALK2, GET3, HERC5, HMGB2, HNRNPC, JADE2, KIF18B, KLC4, KLHL25, LPL, LRRC61, LSS, MAP3K21, MCM3AP, MED26, MEPCE, MFHAS1, MOK, MOSPD2, MTCL1, MYO5B, NCAPG2, NKAP, NUCKS1, NVL, PCDHGA6, PCDHGB7, PGRMC2, PI3, PIK3C3, PINX1, PKP2, PLA2G4F, PRDM15, PRMT9, PROM1, PSMA4, RAE1, RAVER1, RBM22, RBM45, RIPK4, RND3, RPF1, RPS3, RTTN, SLC10A3, SLC35A2, SLC6A8, SLTM, SMAD4, SON, SOX9, SPAG9, SREBF2, SSX2IP, SVEP1, SYNE2, TAB3, TBC1D12, TBC1D30, TBX10, TCF7L2, TINAGL1, TMEM208, TMEM63C, TP53, TPSB2, TRMT2B, TTLL12, TXNDC16, VPS13C, VWA2, ZBTB34, ZDHHC3, ZGRF1, ZMYM1, ZMYM3, ZNF320, ZNF395, ZNF528, ZNF714
